Gene lists read by software from the paper's tables and supplementary files (Rummagene). Names were converted to human gene symbols, whatever the organism studied; row order is not kept.

Genes (268): JARID2, PALM, CIRSR, H2BC5, PITX1, ANKRD9, FOXO3, LRP10, CHSY1, LYSMD4, POLQ, SLC11A2, KLF11, PARP8, IGBP1, PANK2, TMEM187, HELZ2, SLC22A23, TMT1A, ZBTB4, CAND2, ZNF526, FAM53B, SORD, EPOR, WDR26, RAB3IP, EHD1, ST3GAL5, BIRC2, NAPEPLD, KANK2, AGPAT4, GALNT6, UPF2, TFRC, DIP2A, UBL4A, CCDC14, S100PBP, UNC45A, TMEM9B, MXD4, TIMELESS, RGS2, NCOA1, TRIM33, CTDSP2, E2F2, MON2, EME1, PHKA2, ATP7B, PIAS4, FAHD1, CEP57, GARRE1, FAM89B, STARD10, MARF1, PAN2, ABHD8, PCNT, KLF10, TMEM18, MAP3K20, ZBED8, AP2A1, FURIN, STK11, CDT1, ACCS, TBC1D24, PCBD2, CCDC92, PAQR8, ZNF581, HTRA2, KRCC1, CEP68, SLC37A4, ERMAP, COL18A1, PLEKHH3, TRAF3IP2, ZNF266, GPSM1, DIS3L, ZNF431, HDDC3, DUSP1, PIGQ, PCSK7, BTG2, TINF2, TRIOBP, PRKCZ, RXRA, ARGLU1, NUDT14, OGA, DAAM1, RESF1, CTSB, TCFL5, PURB, RPS6KC1, MPST, NETO2, FNIP1, ZNF451, MACO1, OFD1, HOXB8, GALNT10, VEZF1, ZBTB42, RUSF1, ATP5IF1, TNK2, MST1, TJP2, RPS29, SIPA1, TTC3, ANKRA2, BRD8, PGBD1, PISD, TP53BP2, BSDC1, MOCOS, CHST2, MCM4, LRRC37B, SYNJ1, CITED2, SLC66A2, SLC30A9, HEXD, MGAT3, LRRC41, CCDC15, ARRDC4, DDX17, CCDC136, CABLES2, RRAGC, SPSB3, CAPRIN2, VCF1, USP24, SLC36A1, BPGM, VPS13D, MFSD11, DHTKD1, RCCD1, RNASEL, MCM2, MKRN1, RANBP10, GINM1, RAB26, PRPSAP1, CRTC3, RGS12, CREBBP, CDKN2C, TST, TMEM175, CREBZF, C21orf58, MAP3K4, SLC10A3, FOXO4, ZFYVE19, RHOT1, PRR5, PHOSPHO2, PIK3IP1, PTPRF, ASAP1, SLC29A1, SLC45A3, SLC25A37, DHRS13, RNF19A, BRPF3, GYPC, TM7SF3, WNK1, ARV1, C14orf93, CD99L2, ST3GAL3, KLHL24, SNX22, ZYG11B, MANBA, PLXNA3, FASTK, NFE2L3, SLC2A1, SNAP29, ZDHHC14, ANGEL2, DSN1, YWHAH, ANO10, CEP152, ULK1, ABHD5, FAM110A, TSC22D1, CEP192, MERTK, PPP3CB, KIAA0513, TLN1, H3C2, AGRN, ZUP1, PCMTD1, PTK2, HECTD4, ALOX12, MXD3, ARK2N, COX19, PCMTD2, GDE1, ARRDC2, TNRC6B, EIF2AK1, ID2, SPG11, SMAD6, ANKFY1, RBM38, PHYKPL, KLF13, CCDC32, TRIM56, AK3, CLIC4, KLHL22, COX7A2L, IQSEC1, RDX, FN3KRP, ENDOD1, DYRK3, OGT, TSPAN17, MTHFR, BTBD2, TMEM80, UBE3B, KANSL1, ALDH5A1, ARL6IP5, TENT5C, CHAF1A, PLAGL2, RBM33, PPM1F
Column: 41422_2018_97_MOESM10_ESM.xls-Table_S1H-Unnamed_3
Caption: a second-generation TKI32 with the emergence of drug resistance.33 There were 941 upregulated (Table **S1a**)  Supplementary information, Table S1

Genes (342): IER2, AHCTF1, RAB8B, ELOA, PAGR1, NXT1, DDX31, CD68, EBP, SLC29A2, HNRNPH2, STARD7, STXBP5, TXN, UBE2G2, CYREN, EIF4G3, RARA, RAB11FIP1, NOCT, NFIL3, UTP14A, ADCY3, ESRRB, METTL1, HPS5, SDF2L1, EMG1, NHERF1, PHACTR2, CSNK1D, AURKAIP1, PFKFB4, ARHGDIA, MRPS26, YARS2, SPHK2, HSPH1, PAK1IP1, PRICKLE4, SLC25A19, TBCB, HMGCS1, RHOG, MRTO4, SLC20A1, SZRD1, FAM216A, TOMM40L, ARPC5L, CAVIN1, ZNF792, NT5DC3, LYN, PSME3, SDHAF3, UAP1, MRPL16, HSP90AA1, TNFAIP8, MCRIP2, LUZP1, KCNK5, AEN, LSG1, DPAGT1, POLR3E, ACTN4, ITGA5, SERTAD1, MARS2, U2AF2, SNU13, PRAME, PLOD1, PFAS, DDA1, ARHGAP21, SPRED2, SLC38A10, ANTXR2, CGGBP1, DNAJB6, CHD7, SGSH, DDX23, DHCR24, EHD4, FASTKD4, BYSL, CD59, AGAP3, E2F5, ALDH1B1, PUS7, SAPCD2, MRPL14, SPOUT1, SYNCRIP, HNRNPR, MRPS2, PTPN1, SH3PXD2A, KLF6, MAP2K1, ADPGK, IMP4, ESYT1, LSM10, COMTD1, GNL3L, MYC, LARS2, ZMPSTE24, PPP2R5A, PCYT2, TMEM177, ATG101, OPA3, POP7, INTS9, RNF24, CCDC77, XBP1, ERICH1, TMEM158, HAPSTR1, ST6GAL1, ZMYND19, EXOSC3, GYG2, TRIB3, USP5, NR2F2, RRS1, RPS19BP1, SACK1H, ABCF2, HEY1, PLXNA1, HSPA8, TGIF1, PLD6, PPP2R2A, PIGA, TRNT1, TKT, BCL2L1, LYAR, TUBB2B, PINX1, ZDHHC16, POLG2, MPHOSPH10, AHSA1, TPMT, ENTR1, MRPS28, DHX30, CTSC, NR2F6, KAT2A, PSMA3, ZMYND8, EARS2, POLR3B, ARHGAP22, HARS1, TRIB1, TSLIG3A, FTSJ1, SURF6, BCS1L, SLC38A2, NTMT1, QTRT2, SCARB1, GGPS1, RPL7L1, RNASEH1, PACC1, SPRED1, SF3B3, TNFRSF10B, GATA2, LDLR, DHX33, CNDP2, RAB5IF, NR2C2AP, BCLAF1, MRRF, RBMX, YWHAG, RRP12, SLC52A2, MCL1, MSRB1, POGK, ITPRIP, FNBP1, MRPS7, HSPA5, DDX47, PLEKHF1, PMM2, PA2G4, HSPA4L, TMEM160, GFOD1, EFTUD2, GTPBP3, ERAL1, NIP7, MRPL12, HNRNPA3, TMED9, HSPA4, WDR55, RRP7A, NIBAN2, SEMA4B, MRPL32, MLLT11, UBE2L3, HERPUD1, DAPK1, LITAF, NT5C3B, ACTB, SLC7A5, GEMIN6, PUS1, ATP5PF, BAMBI, PES1, COA4, CLPTM1L, HK2, DYNLL2, MPZL1, CCM2, PGAM5, ATF6, RBM14, PDXP, WDR4, TACO1, CSNK1E, AHCY, AIMP2, SERTAD3, HNRNPM, RIOK2, TSC22D2, DLX1, PPAN, UQCC4, FLNB, ZNF239, DDX21, LIN28B, HDHD5, TXNRD1, DCTPP1, MRPS12, POLR1C, DDX10, TSEN2, MDN1, MAK16, USP7, HSPA14, TRAP1, DARS2, ARL4A, NCBP2, NME1, UBE2N, DPH2, RAB31, B9D2, GATAD2A, SNRPA1, RRP1, ACACA, AK2, URB2, PHB1, SPTBN1, KHSRP, TFB2M, CMTM3, OGFOD1, NUCLEOLIN, DHCR7, GEMIN4, TP53BP1, RPUSD2, GRWD1, YDJC, PRPF31, ILF3, NAT10, ZNF593, DIAPH1, SCO1, BMS1, DEF8, DUSP3, MRPL41, HNRNPAB, CCDC86, BRI3BP, WDR43, NSUN2, NOP56, PMPCA, NOP2, GPATCH4, NSDHL, NOMO1, ZNF275, DDIT4, NCLN, PBDC1, ZNF175, PPP2CA, LETM1, EIF4G1, PPRC1, EXOSC4, TTC4, CD320, SUPV3L1, SQLE, TOMM40, PREP, SRFBP1, WDCP, GTF2H5, POLR2D
Column: 41422_2018_97_MOESM10_ESM.xls-Table_S1I-Unnamed_3
Caption: a second-generation TKI32 with the emergence of drug resistance.33 There were 941 upregulated (Table **S1a**)  Supplementary information, Table S1

Genes (9): ARL4A, KEL, BRCA1, ABCF1, MACROH2A1, ATP7B, DDX10, ADAM15, CREBBP
Column: 41422_2018_97_MOESM10_ESM.xls-Table_S1J-Unnamed_6
Caption: a second-generation TKI32 with the emergence of drug resistance.33 There were 941 upregulated (Table **S1a**)  Supplementary information, Table S1

Genes (10): DDX18, ARL4A, ATP5IF1, BCLAF1, H2AC6, TAL1, LIG1, XK, MACROH2A1, AHCTF1
Column: 41422_2018_97_MOESM10_ESM.xls-Table_S1J-Unnamed_7
Caption: a second-generation TKI32 with the emergence of drug resistance.33 There were 941 upregulated (Table **S1a**)  Supplementary information, Table S1

Genes (9): AMMECR1, ABCF1, DDX23, KANK2, GFI1B, H2AC8, BMS1, DSN1, BSG
Column: 41422_2018_97_MOESM10_ESM.xls-Table_S1J-Unnamed_8
Caption: a second-generation TKI32 with the emergence of drug resistance.33 There were 941 upregulated (Table **S1a**)  Supplementary information, Table S1

Genes (10): BRCA1, BRIX1, E2F2, DDX31, ERMAP, ATP2A2, BCLAF1, PITX1, H2AC11, KLF1
Column: 41422_2018_97_MOESM10_ESM.xls-Table_S1J-Unnamed_9
Caption: a second-generation TKI32 with the emergence of drug resistance.33 There were 941 upregulated (Table **S1a**)  Supplementary information, Table S1

Genes (10): MCL1, H2AC17, DDX47, RAB6B, ARAP3, IKZF1, ZFPM1, BSDC1, GYPA, DDX10
Column: 41422_2018_97_MOESM10_ESM.xls-Table_S1J-Unnamed_10
Caption: a second-generation TKI32 with the emergence of drug resistance.33 There were 941 upregulated (Table **S1a**)  Supplementary information, Table S1

Genes (10): DDX18, RBM33, BCAP31, BNIP3, H2AC18, BTG2, GYPC, H2BC5, DHX15, RBM38
Column: 41422_2018_97_MOESM10_ESM.xls-Table_S1J-Unnamed_11
Caption: a second-generation TKI32 with the emergence of drug resistance.33 There were 941 upregulated (Table **S1a**)  Supplementary information, Table S1

Genes (8): CDK5RAP3, TRIOBP, H2AC19, BMS1, DHX33, ICAM4, DDX23, B9D2
Column: 41422_2018_97_MOESM10_ESM.xls-Table_S1J-Unnamed_12
Caption: a second-generation TKI32 with the emergence of drug resistance.33 There were 941 upregulated (Table **S1a**)  Supplementary information, Table S1

Genes (10): APPL2, H2BC17, BCLAF1, BEX2, DDX31, CREBBP, H2AC25, CGGBP1, DHX37, SLC4A1
Column: 41422_2018_97_MOESM10_ESM.xls-Table_S1J-Unnamed_13
Caption: a second-generation TKI32 with the emergence of drug resistance.33 There were 941 upregulated (Table **S1a**)  Supplementary information, Table S1

Genes (9): MCL1, SIRT2, BEX2, CRTC3, DDX47, DDX21, H3C2, ARK2N, CNDP2
Column: 41422_2018_97_MOESM10_ESM.xls-Table_S1J-Unnamed_14
Caption: a second-generation TKI32 with the emergence of drug resistance.33 There were 941 upregulated (Table **S1a**)  Supplementary information, Table S1

Genes (8): BNIP3, CREBZF, DHX15, VCF1, DHX30, DDX23, CHAF1A, H3C10
Column: 41422_2018_97_MOESM10_ESM.xls-Table_S1J-Unnamed_15
Caption: a second-generation TKI32 with the emergence of drug resistance.33 There were 941 upregulated (Table **S1a**)  Supplementary information, Table S1

Genes (8): CDT1, DHX33, DDX47, H2AC18, CTDSP2, SUPV3L1, BCL2L1, FOXO3
Column: 41422_2018_97_MOESM10_ESM.xls-Table_S1J-Unnamed_16
Caption: a second-generation TKI32 with the emergence of drug resistance.33 There were 941 upregulated (Table **S1a**)  Supplementary information, Table S1

Genes (7): DIS3L, DHX33, GFI1B, DHX37, CCM2, H2AC19, CDKN2C
Column: 41422_2018_97_MOESM10_ESM.xls-Table_S1J-Unnamed_17
Caption: a second-generation TKI32 with the emergence of drug resistance.33 There were 941 upregulated (Table **S1a**)  Supplementary information, Table S1

Genes (7): DUSP1, DHX37, DDX21, H2AC6, LIG1, CD24, H2BC21
Column: 41422_2018_97_MOESM10_ESM.xls-Table_S1J-Unnamed_18
Caption: a second-generation TKI32 with the emergence of drug resistance.33 There were 941 upregulated (Table **S1a**)  Supplementary information, Table S1

Genes (6): H2AC8, DHX30, DDX21, DSN1, CD33, FOXO4
Column: 41422_2018_97_MOESM10_ESM.xls-Table_S1J-Unnamed_19
Caption: a second-generation TKI32 with the emergence of drug resistance.33 There were 941 upregulated (Table **S1a**)  Supplementary information, Table S1

Genes (7): DGCR6, DNAJB6, CD59, H2AC11, KLHL22, MRPS7, EMG1
Column: 41422_2018_97_MOESM10_ESM.xls-Table_S1J-Unnamed_20
Caption: a second-generation TKI32 with the emergence of drug resistance.33 There were 941 upregulated (Table **S1a**)  Supplementary information, Table S1

Genes (6): H2AC17, DGCR6L, MCM2, EMG1, ERAL1, CGGBP1
Column: 41422_2018_97_MOESM10_ESM.xls-Table_S1J-Unnamed_21
Caption: a second-generation TKI32 with the emergence of drug resistance.33 There were 941 upregulated (Table **S1a**)  Supplementary information, Table S1

Genes (5): CMTM3, H2BC5, E2F2, MAP3K8, GNL3
Column: 41422_2018_97_MOESM10_ESM.xls-Table_S1J-Unnamed_22
Caption: a second-generation TKI32 with the emergence of drug resistance.33 There were 941 upregulated (Table **S1a**)  Supplementary information, Table S1

Genes (5): DDX18, GPATCH4, EHBP1L1, GAR1, NUSAP1
Column: 41422_2018_97_MOESM10_ESM.xls-Table_S1J-Unnamed_23
Caption: a second-generation TKI32 with the emergence of drug resistance.33 There were 941 upregulated (Table **S1a**)  Supplementary information, Table S1

Genes (6): GATA2, EHD1, DDX23, PRR5, GAR1, H2BC17
Column: 41422_2018_97_MOESM10_ESM.xls-Table_S1J-Unnamed_24
Caption: a second-generation TKI32 with the emergence of drug resistance.33 There were 941 upregulated (Table **S1a**)  Supplementary information, Table S1

Genes (6): EPM2AIP1, DDX31, GATAD2A, H3C2, RGS2, GTPBP4
Column: 41422_2018_97_MOESM10_ESM.xls-Table_S1J-Unnamed_25
Caption: a second-generation TKI32 with the emergence of drug resistance.33 There were 941 upregulated (Table **S1a**)  Supplementary information, Table S1

Genes (6): STK11, LAS1L, H3C10, DDX47, FKBPL, IKZF4
Column: 41422_2018_97_MOESM10_ESM.xls-Table_S1J-Unnamed_26
Caption: a second-generation TKI32 with the emergence of drug resistance.33 There were 941 upregulated (Table **S1a**)  Supplementary information, Table S1

Genes (6): SIRT2, GAB3, DHX15, H2AC18, IMP4, LYAR
Column: 41422_2018_97_MOESM10_ESM.xls-Table_S1J-Unnamed_27
Caption: a second-generation TKI32 with the emergence of drug resistance.33 There were 941 upregulated (Table **S1a**)  Supplementary information, Table S1

Genes (6): SKA1, MACROH2A1, LAS1L, MPHOSPH10, DDA1, H2AC19
Column: 41422_2018_97_MOESM10_ESM.xls-Table_S1J-Unnamed_28
Caption: a second-generation TKI32 with the emergence of drug resistance.33 There were 941 upregulated (Table **S1a**)  Supplementary information, Table S1

Genes (6): IKZF1, H2BC21, DDX21, LEO1, MAK16, TIMELESS
Column: 41422_2018_97_MOESM10_ESM.xls-Table_S1J-Unnamed_29
Caption: a second-generation TKI32 with the emergence of drug resistance.33 There were 941 upregulated (Table **S1a**)  Supplementary information, Table S1

Genes (6): TP53BP2, H2AC25, DHX30, LSM10, MRTO4, IQSEC1
Column: 41422_2018_97_MOESM10_ESM.xls-Table_S1J-Unnamed_30
Caption: a second-generation TKI32 with the emergence of drug resistance.33 There were 941 upregulated (Table **S1a**)  Supplementary information, Table S1

Genes (6): ZFYVE19, LTV1, GARRE1, NAT10, POLG2, MYL4
Column: 41422_2018_97_MOESM10_ESM.xls-Table_S1J-Unnamed_31
Caption: a second-generation TKI32 with the emergence of drug resistance.33 There were 941 upregulated (Table **S1a**)  Supplementary information, Table S1

Genes (5): KIAA0513, NQO1, NCOA1, MPHOSPH10, DPH2
Column: 41422_2018_97_MOESM10_ESM.xls-Table_S1J-Unnamed_32
Caption: a second-generation TKI32 with the emergence of drug resistance.33 There were 941 upregulated (Table **S1a**)  Supplementary information, Table S1

Genes (5): NIP7, MRTO4, DNAJB11, KANK2, PALM
Column: 41422_2018_97_MOESM10_ESM.xls-Table_S1J-Unnamed_33
Caption: a second-generation TKI32 with the emergence of drug resistance.33 There were 941 upregulated (Table **S1a**)  Supplementary information, Table S1

Genes (5): DNAJB6, PLEKHH3, NAT10, NME1, KEL
Column: 41422_2018_97_MOESM10_ESM.xls-Table_S1J-Unnamed_34
Caption: a second-generation TKI32 with the emergence of drug resistance.33 There were 941 upregulated (Table **S1a**)  Supplementary information, Table S1

Genes (5): KLF1, PRMT2, NOC3L, NDUFB6, EHD4
Column: 41422_2018_97_MOESM10_ESM.xls-Table_S1J-Unnamed_35
Caption: a second-generation TKI32 with the emergence of drug resistance.33 There were 941 upregulated (Table **S1a**)  Supplementary information, Table S1

Genes (5): NOP16, NOP10, PPP1R14C, KLF10, EMG1
Column: 41422_2018_97_MOESM10_ESM.xls-Table_S1J-Unnamed_36
Caption: a second-generation TKI32 with the emergence of drug resistance.33 There were 941 upregulated (Table **S1a**)  Supplementary information, Table S1

Genes (5): KLF11, NOP2, PURB, NSUN2, ERAL1
Column: 41422_2018_97_MOESM10_ESM.xls-Table_S1J-Unnamed_37
Caption: a second-generation TKI32 with the emergence of drug resistance.33 There were 941 upregulated (Table **S1a**)  Supplementary information, Table S1

Genes (5): KLF13, NOP56, FOSL1, RGS12, NSUN2
Column: 41422_2018_97_MOESM10_ESM.xls-Table_S1J-Unnamed_38
Caption: a second-generation TKI32 with the emergence of drug resistance.33 There were 941 upregulated (Table **S1a**)  Supplementary information, Table S1

Genes (5): NOP58, KLF3, GAGE12B, NOP56, RPS29
Column: 41422_2018_97_MOESM10_ESM.xls-Table_S1J-Unnamed_39
Caption: a second-generation TKI32 with the emergence of drug resistance.33 There were 941 upregulated (Table **S1a**)  Supplementary information, Table S1

Genes (5): PAK1IP1, STK11, NOP58, LRP10, GAGE12E
Column: 41422_2018_97_MOESM10_ESM.xls-Table_S1J-Unnamed_40
Caption: a second-generation TKI32 with the emergence of drug resistance.33 There were 941 upregulated (Table **S1a**)  Supplementary information, Table S1

Genes (5): NAGK, REXO4, TCF3, GAGE5, RIOK1
Column: 41422_2018_97_MOESM10_ESM.xls-Table_S1J-Unnamed_42
Caption: a second-generation TKI32 with the emergence of drug resistance.33 There were 941 upregulated (Table **S1a**)  Supplementary information, Table S1

Genes (5): POLR2D, ZNF451, RBM28, GNL3, OFD1
Column: 41422_2018_97_MOESM10_ESM.xls-Table_S1J-Unnamed_44
Caption: a second-generation TKI32 with the emergence of drug resistance.33 There were 941 upregulated (Table **S1a**)  Supplementary information, Table S1

Genes (98): ANKRD6, TTC39C, MYO10, CASZ1, COX7A2L, CT47A4, GPR161, FGL2, BACH1, HIVEP3, SMAD9, TPBG, CFAP410, SDF2, SLFN13, TP73, GOLGA4, CT47A11, FAM78B, HEY1, CT47A2, TNS1, IRAG1, HMGA2, MED8, CT47A3, RASSF8, CHD2, ZBTB40, SCN9A, FOXA2, MAST4, CT47A12, SRRM3, TTN, SH3TC2, TRPM2, NR2F1, ITPRIP, APBB1, CT47A10, HOXD8, SIDT1, PPP3R1, TNFRSF8, CT47A8, DOP1B, CT47A5, CECR2, WNT11, LSP1, WWC3, CT47A9, PAG1, FAM13A, DGKI, PGBD5, TTC9, TMEM150C, TMCC2, GCOM1, DDX10, RHOB, NEK6, ERCC1, HMG20B, SPSB1, PIK3C2B, TMEM87B, LHX5, RHOH, TFEC, SEMA4D, PLCH1, ZCCHC9, ABR, INSYN1, ICAM2, SEMA6A, DNMT3A, NEFH, HLA-DPB1, OBSCN, GDF6, OTULINL, ZBTB18, MCC, GHR, TACC2, PDE4DIP, MUC19, SLC2A6, CD274, HECA, POLR1G, HSDL1, RCCD1, PAPPA
Column: 41422_2018_97_MOESM10_ESM.xls-Table_S1L-Unnamed_3; 41422_2018_97_MOESM10_ESM.xls-Table_S1M-Unnamed_3
Caption: a second-generation TKI32 with the emergence of drug resistance.33 There were 941 upregulated (Table **S1a**)  Supplementary information, Table S1

Genes (214): ABL2, NDOR1, TSR1, NPRL3, DBF4, SMC6, FYCO1, ZBED1, RBM5, KIF20B, FBXO9, BAHCC1, MICAL3, GLI4, FAM133B, JUND, REXO1, CDR2L, ZNF22, USP48, ENY2, EP400, TPM3, SMC4, ORC1, MLXIPL, MAPK3, SFPQ, PNN, LARP1B, DIDO1, NEMF, HSDL1, TARS1, SMTN, TPR, NUP214, EIF2D, AGAP1, MAN1A1, BRD1, NACC1, FJX1, MTSS2, DDX54, DELE1, MAN1A2, ODF2L, SETD1B, VASN, EGFL7, CENPE, NELFA, ATG3, RAD50, GBP2, ANKRD12, GLIPR1, ZNF316, PPIG, SEC63, LMNB1, RNF168, ARHGEF19, EXOC5, SDAD1, METTL21A, DDX10, ZRANB2, GSE1, SKI, PWWP2B, MRGPRX3, RAI14, ARID4B, MAP2K7, CNOT3, H2AX, DOT1L, CHMP5, KLF1, CEP170B, NCAPH2, IL4R, CHAF1A, NCOA4, RB1CC1, PLEC, CPSF2, CINP, TNRC18, EEF1A1, FBXO46, UNKL, LYL1, BBS5, PCDH10, NRARP, HDAC10, SMS, DEK, HS2ST1, IRF2BPL, HNRNPA3, MRPL51, TAF1D, COA5, BCR, TTLL12, MUC19, HNRNPH3, HSPA4, TOP1, SERBP1, PPP1R14A, NKAP, TTC3, MTDH, GOLGA4, SLC4A2, SMIM10, ZNF175, HELZ2, SPEN, ZDHHC8, DVL1, ZNF672, IK, NUCKS1, CHD1, SMARCC1, SNX2, UCHL5, USP20, UPF2, SMC3, DMWD, EPN1, SYAP1, MYH10, KTN1, CREBBP, DNTTIP2, SH3PXD2A, RHOC, SLC43A3, BACH1, RAB11B, BCLAF1, KRR1, HNRNPA2B1, ZBTB7A, MCM3AP, PHIP, SURF4, PPP1R9B, CEBPZ, MATR3, CRAMP1, TMEM158, NUCB2, LMNB2, PRPF38B, TSC22D4, MDN1, CCDC71L, SLC22A23, SLTM, PTP4A3, EIF3J, GOSR2, MFAP1, ANTXR2, DNAJC11, EIF5B, ZNF579, PARP15, TOP2A, HS3ST3A1, ARVCF, CBX4, CWC27, MICALL1, LAMB1, SARNP, CAPN15, USP42, PTPRS, PALM, RAB11A, TSSC4, SACK1H, CASKIN2, THOP1, KSR1, CHD2, KCNK5, HAUS5, TK1, TTC7B, HEMGN, SUPT6H, MADD, ZNHIT6, NSMF, OGFR, HECTD4, SLC2A4RG, TRABD, TRPV2, SYNCRIP, ANKRD11, CACYBP, RDX
Column: 41422_2018_97_MOESM10_ESM.xls-Table_1N-Unnamed_3; 41422_2018_97_MOESM10_ESM.xls-Table_S1O-Unnamed_3
Caption: a second-generation TKI32 with the emergence of drug resistance.33 There were 941 upregulated (Table **S1a**)  Supplementary information, Table S1

Genes (30): DSE, FGL2, CT47A7, CHST1, LPP, B4GALNT3, RAPGEF5, SRGAP2B, FSD2, MAGIX, HES2, HEY1, GOLGA6L1, RASSF8, MECOM, LEPR, CDH23, ZAN, DENND3, BACE2, NR2F1, SYNE1, TTN, INSYN1, CRB2, ZNF862, SEMA4D, RABGAP1L, EEPD1, KIAA1549
Column: 41422_2018_97_MOESM10_ESM.xls-Table_S1P-Unnamed_3
Caption: a second-generation TKI32 with the emergence of drug resistance.33 There were 941 upregulated (Table **S1a**)  Supplementary information, Table S1

Genes (54): MUC19, CREB3L1, PGBD5, VASH1, COL6A5, MICALL1, CENPB, FAM47E-STBD1, SGSH, SCART1, IL10RA, PLA2G3, EHMT1, SRRM1, SAMD10, NR2C2, VASN, C2CD2L, HDAC10, TBC1D13, TMEM158, PDE3B, ARAP1, OGG1, MTCL2, SACK1G, SMARCD1, TGIF2, BAHCC1, ERCC1, POLR1G, MAGED1, HS3ST3A1, HS3ST3B1, BLCAP, LRATD1, PTPRS, ASPNAT, MOB3B, SLC9A2, CCDC71L, EPHB2, PGAP4, PPP1R26, C9orf40, JAG2, ZFYVE28, SIN3B, FBXO46, CTDP1, HMG20B, SLC22A23, PTGES3, NR2F2
Column: 41422_2018_97_MOESM10_ESM.xls-Table_S1Q-Unnamed_3
Caption: a second-generation TKI32 with the emergence of drug resistance.33 There were 941 upregulated (Table **S1a**)  Supplementary information, Table S1

Paper: PMC6218444 (part 2 of 2)
